Gene lists read by software from the paper's tables and supplementary files (Rummagene). Names were converted to human gene symbols, whatever the organism studied; row order is not kept.

Genes (20): CCDC88B, CEACAM7, CHAC1, DUOX2, EBI3, FOXE1, HAPLN3, HCAR3, IL23A, IL36A, MUC2, NCF1, NFKBID, PLK3, PSTPIP2, S100A12, SAA2, SPRR1A, SPRR2E, WFDC5
Column: v319.xml-Table_1-Gene_name

Genes (20): ACVRL1, CCL20, CD83, CLDN14, CSF2, CSF3, CXCL2, DEFB4A, DUOXA2, EBI3, GPR84, IL17C, LTB, PGLYRP2, PTGIR, SPRR2F, TNF, TNFAIP6, TNFRSF1B, WFDC12
Column: v319.xml-Table_2-Gene_name

Paper: PMC10524325
